Paper: PMC7572468
Gene lists read by software from the paper's tables and supplementary files (Rummagene). Names were converted to human gene symbols, whatever the organism studied; row order is not kept.

Column: 41467_2020_19052_MOESM8_ESM.xlsx-Anotation_of_proteins-Genes
Caption: 4e. At 480 µM 2FF, the quantities of 321 glycoforms on 138 glycosites within 10**5**  Supplementary Data 5
Genes (83): LNPEP, SLC39A14, ITPR1, TTN, P3H1, PLD3, CLEC2D, MIA3, TMTC4, HLA-DRB3, TSPAN3, ADAM10, TMEM245, BTN3A3, GXYLT1, CNNM4, CD40, ASPH, HLA-DRB1, SLC1A5, PKD2L2, ERLIN1, PODXL2, SPPL2B, PPIB, CANT1, LMBRD1, ITGB7, CALCRL, EDEM1, PIGN, RNASET2, HLA-DRB4, ITGAV, GLT8D1, GNS, MAN2B1, PTPRJ, SUMF1, VMA12, COCH, LAMP2, LAMP1, NOMO3, M6PR, SLAMF1, NUP210, RSPH10B2, GNPTAB, TTC17, HLA-DPA1, CD79B, SORL1, MEGF8, PPT1, GUSB, UGGT2, ATP6AP1, PNPLA6, SLC35A5, HLA-A, JAG2, SLC7A1, CD70, STS, NEB, SPOCK2, HLA-DRA, GAL, CD53, NDUFA12, CD47, SLC17A5, CD37, TMEM248, TFRC, COX6B1, ATRN, LIPA, CD74, PPP4R2, HLA-B, RNF149

Column: 41467_2020_19052_MOESM12_ESM.xlsx-Fig_2a-Supp_fig3c_d-Unnamed_1
Genes (7): CLIC1, PRB3, GPANK1, C6orf47, WHR1, MSH5, BAG6
